Paper: PMC3686362
Gene lists read by software from the paper's tables and supplementary files (Rummagene). Names were converted to human gene symbols, whatever the organism studied; row order is not kept.

Column: v1.xml-Table_2-PRR
Genes (8): AIM2, IFI16, IFIH1, TLR2, TLR3, TLR7, TLR9, ZBP1
